Paper: PMC10150008
Gene lists read by software from the paper's tables and supplementary files (Rummagene). Names were converted to human gene symbols, whatever the organism studied; row order is not kept.

Column: Table_2.xlsx-SUPPLEMENTAL_TABLE_2-Genes
Caption: 3 resulting in 19 identified targets for miRNA subcluster overexpressed cells (Figure 9A and **Supplemental Table 2**)  The 19 identified protein targets for the miRNA subcluster A overexpressed cells are summarized  Click here for additional data file
Genes (15): MYEF2, FXYD2, SEMA4D, TAGLN, GABPB1, LAMB3, CCDC198, BNC1, STARD3NL, ZFHX4, BAAT, NAP1L1, INAVA, HNRNPDL, FILIP1

Column: Table_2.xlsx-SUPPLEMENTAL_TABLE_2-Genes1
Genes (19): BNC1, FXYD2, TPD52L1, FILIP1, GABPB1, SEMA4D, MYEF2, HMGB1, CCDC198, STARD3NL, BAAT, HNRNPDL, INAVA, ATXN2, HK1, TAGLN, NAP1L1, ZFHX4, LAMB3
